Paper: PMC13539205
Source: Rummagene, which extracts columns of genes from supplementary tables. Genes are given as human symbols even where the study used another organism, and not in the table's order.

Column: HUMU-2026-1637135-s001.xlsx-Sheet1-Structural_domain
Genes (7): EGLN1 EGLN3 HDGFL1 JAG1 PWWP2B SET XK
